Paper: PMC7277850
Gene lists read by software from the paper's tables and supplementary files (Rummagene). Names were converted to human gene symbols, whatever the organism studied; row order is not kept.

Column: biomedicines-08-00097.nxml--Proteins
Caption: A total of 23 putative biomarkers were identified in all beta-thal major patients (**Table 2**)  A total of 23 biomarkers were identified in all cases (nine samples) in relative to healthy control (three samples). The biomarkers showed high autoantibody titers in all cases identified using the penetrance fold change-based methodHCLS1DBNLSDCCAG8TSPY3PFKFB4ZNHIT3NME7TWF2HOOK1MAPKAPK3COPS6MED22PDCL3APOBEC3GNR2E3KRT19MOB3AFOXR2RPLP1SGSM3TPM1EPS15TRAF1
Genes (23): APOBEC3G, COPS6, DBNL, EPS15, FOXR2, HCLS1, HOOK1, KRT19, MAPKAPK3, MED22, MOB3A, NME7, NR2E3, PDCL3, PFKFB4, RPLP1, SDCCAG8, SGSM3, TPM1, TRAF1, TSPY3, TWF2, ZNHIT3
